Paper: PMC5801339
Gene lists read by software from the paper's tables and supplementary files (Rummagene). Names were converted to human gene symbols, whatever the organism studied; row order is not kept.

Column: tre-08-503-7522-1.nxml--Gene_Chromosome
Caption: In several FCMTE pedigrees, causative mutations have been proposed (**Table 5**)  Mutations Found in Different PedigreesFCMTE1FCMTE2FCMTE3FCMTE#FCM#
Genes (7): NOL3, ADRA2B, CTNND2, ACMSD, UBR5, SLC30A8, PLA2G6
